Source: Rummagene, which extracts columns of genes from supplementary tables. Genes are given as human symbols even where the study used another organism, and not in the table's order.

Genes (24): BRCA1, CAMK2B, CDC20, CDC25A, CDKAL1, CIRSR, CTSH, CXCL6, DBT, DYNC1H1, ENG, GPI, HSPA8, IL6, ITGB3, KRT17, METTL3, NLGN3, OGFR, SAP30, SLC24A3, TAT, TWSG1, XRCC6
Column: bt-30-1-98-supple2.xlsx-Hallmark_pathways-SMAD3

Genes (23): AFG3L2, ARL4A, CDC42SE2, EPHB3, F8, FGR, FSCN1, G3BP1, GFPT2, KIF1B, MMP1, NDUFS3, PDAP1, PLK4, PNN, RAB17, RBCK1, RBM5, SHOX2, SKAP2, SLC6A6, TM7SF3, TUFM
Column: bt-30-1-98-supple2.xlsx-Hallmark_pathways-TAP1

Genes (23): APOA4, ARHGEF7, COX6C, ELF3, GADD45B, HSD17B10, HTRA2, HUS1, IL18RAP, JUP, MAP3K1, MAST4, NKIRAS1, PLAGL1, PLAU, RRAS, RRP9, SELE, SGK1, SRI, STARD4, TNFAIP3, ZBTB16
Column: bt-30-1-98-supple2.xlsx-Hallmark_pathways-MSC

Genes (24): ACP1, APLP1, APP, BUB1, CAP1, CAPG, CASP7, CDC45, DMD, DYNLL2, GNG11, IGSF3, IL6, KCNK5, LDHC, LYSMD2, MRPL3, NOD2, PTPN14, RAB34, RBBP7, RIBC2, RPE, ST14
Column: bt-30-1-98-supple2.xlsx-Hallmark_pathways-IFIH1

Genes (24): AKAP10, AKAP12, APLNR, ARPC5L, B4GALT4, BTRC, C5AR1, CAP2, CIDEA, CSF2RB, CXCL13, ELF1, EXOC4, MBL2, MEIS1, MYO1E, NCOR2, PALM2AKAP2, PDS5B, PRDX3, PTCD2, SKIL, TSPYL2, TYMS
Column: bt-30-1-98-supple2.xlsx-Hallmark_pathways-IL15RA

Genes (23): ACTA1, BIN1, CAPG, DEPDC1, EMP3, ERAP2, GPI, HNRNPU, ILF2, ITGB4, MAP3K1, MGST3, MOCS2, MXRA5, NGB, NOP56, PLPP1, RPS6KA2, SLC3A2, ST3GAL5, TES, TGFB2, UQCRQ
Column: bt-30-1-98-supple2.xlsx-Hallmark_pathways-TNIP2

Genes (24): ASB7, C1R, CBL, CLEC5A, EIF2S2, EIF5A, ENPEP, FOXC2, HTRA2, ISG20L2, KIF5A, MXD3, NMU, NOTCH2, PEX14, RRAGD, S100A4, SLC66A2, SOD3, SPRY4, SRSF2, TIAL1, VCPIP1, VDAC3
Column: bt-30-1-98-supple2.xlsx-Hallmark_pathways-BCL3

Genes (24): BCKDHA, BCL6, CASP3, CD9, CXCR4, FOXO4, GLS2, HSD17B2, HSPA1A, IER3, IL6ST, IMPDH2, LALBA, LDLRAP1, MT2A, MYO15A, NTM, PPP1R8, RFC1, RPS3A, SCN9A, SDCBP, TACR3, TH
Column: bt-30-1-98-supple2.xlsx-Hallmark_pathways-PANX1

Genes (24): ALDH9A1, ANGPTL3, ATP2A2, CCND3, CMKLR1, COL5A1, COX6A1, EFS, ENO2, GALNT1, GSPT1, LRP10, LRPPRC, NIN, NUP98, PDLIM5, RAF1, RNASEH2A, SF3B3, SHE, SLC4A4, SLC5A5, SYNGR1, VAV2
Column: bt-30-1-98-supple2.xlsx-Hallmark_pathways-FJX1

Genes (24): AKT3, CDKN2A, CHST8, DLD, DNAJB9, EWSR1, FAS, GGA2, GPC1, IKZF1, KRT5, MEP1A, NEK7, NFKBIA, NOP16, NOTCH4, PC, PDCD2L, PFKM, PRMT2, RETSAT, RHOT2, SH3BP5, ST8SIA4
Column: bt-30-1-98-supple2.xlsx-Hallmark_pathways-EDN1

Genes (24): ADRA2B, AK2, ALDH3B1, ARL2BP, BDNF, CCL13, CCND3, COL6A2, ECH1, HDLBP, HMBS, KIF5B, MAP4K3, MERTK, NHLH2, PDLIM5, SELENOS, SORBS2, SRSF7, SYMPK, TMT1B, TST, WDR33, ZNF112
Column: bt-30-1-98-supple2.xlsx-Hallmark_pathways-EIF1

Genes (24): ADAM12, ANGPT1, BAIAP2, CDC42EP1, CEBPB, CIT, CYP2E1, DTNA, ENDOD1, GCLC, GNL3, HACL2, LRIG1, LTA, MTF2, MYCN, RHOT2, RIT1, RPL3L, ST8SIA4, STX4, TFAP2B, THSD4, TOP2A
Column: bt-30-1-98-supple2.xlsx-Hallmark_pathways-BMP2

Genes (24): BAX, BCAT1, CKB, CLIC3, E2F4, EXOSC7, FCER1G, FKBP4, HNF4A, ING3, KIFC3, LY75, NCAN, P4HA2, PECAM1, PIK3R5, PVR, RETSAT, SKAP2, SWAP70, UBQLN1, VCL, VPS50, XCL1
Column: bt-30-1-98-supple2.xlsx-Hallmark_pathways-DUSP4

Genes (24): ATOH8, BCL3, CD80, CLIP1, CXCL12, HTATIP2, IL2RB, IRAG2, JPT1, LGALS3, LTF, MADCAM1, MRPL23, MTRF1, NDUFB7, NXT1, PECAM1, SLC39A8, SOD1, SPARC, STAB1, STIP1, TAPBP, TGM2
Column: bt-30-1-98-supple2.xlsx-Hallmark_pathways-PDLIM5

Genes (24): ATP4A, CCSER2, DAPP1, DUSP2, ETS1, GLUD1, H1-2, IRF1, ITGA9, MED24, NAV2, NOS2, PDGFRB, POP7, PURA, RABGAP1L, RAD23B, SLC19A1, SLC1A5, SLC7A11, SPDEF, STK38L, TNFAIP3, VAMP5
Column: bt-30-1-98-supple2.xlsx-Hallmark_pathways-ICOSLG

Genes (24): ABCB8, ABCF2, AK3, ARPP21, CD86, CDH13, DNTTIP2, HOXB9, ICAM4, IL18BP, IRF8, KHNYN, MEIS2, PTPN6, RPL9, RPS10, RRP12, SLIT2, SLN, SNAP91, SUPV3L1, SYNCRIP, TGM2, YWHAE
Column: bt-30-1-98-supple2.xlsx-Hallmark_pathways-GFPT2

Genes (24): ADCY1, ATP2B4, BCAT1, EIF2S1, EVI5, GRPEL1, ITIH1, MBOAT2, MXD4, NFYC, NINJ1, NOTCH2, P2RX4, PAFAH1B1, PHB1, PNP, RAPGEF5, SELENBP1, SERPINB2, SLC66A3, TRO, WWTR1, XYLT2, ZNFX1
Column: bt-30-1-98-supple2.xlsx-Hallmark_pathways-KLF2

Genes (24): ABI1, AGER, AP4B1, ARID5B, ARTN, ATP5MC1, ATP6V0A1, CD36, CEP72, CLDN5, COLGALT1, DDX21, DHCR7, FOSL2, IL9, LYAR, PDP1, POR, SEC61A1, ST6GALNAC2, TFPI2, TLX1, TNFRSF1B, WRN
Column: bt-30-1-98-supple2.xlsx-Hallmark_pathways-TNC

Genes (24): ACSM1, ADCY9, ADD3, ALDH6A1, APOL6, CAST, CSNK1D, CX3CL1, CYC1, EFHD1, ETV4, GPNMB, GPX7, H2AZ2, HMOX1, IL27RA, MICB, MPZL1, PAN2, PFKL, PIK3CG, PPIA, SULT2B1, UCP2
Column: bt-30-1-98-supple2.xlsx-Hallmark_pathways-SERPINB8

Genes (23): AKAP1, APOD, CCT6A, CD86, CHST4, DYNLT3, DYRK3, ITIH1, OAT, ODF2, P2RY4, PABPC1, RAD9A, S100A13, SLC28A2, SPC24, STAT4, TGFB3, TPH1, TYR, UQCR11, WASL, WIPF1
Column: bt-30-1-98-supple2.xlsx-Hallmark_pathways-MXD1

Genes (122): A4GALT, AACS, ABCA7, ACO1, ACOT4, ACP4, ACSS2, ADCY9, AFDN, ALAS1, ALDH1A3, ALG13, AMD1, AOX1, ATG4A, ATP6V1G1, B3GNT4, BRK1, CA5A, CACNA2D1, CALM2, CARS2, CASP10, CASP9, CCL26, CD80, CDC16, CDH5, CHST2, CNDP1, CPT1A, CSNK1A1L, CXCL10, CYP2E1, CYP2F1, CYP46A1, DNA2, DSE, E2F1, EFTUD2, ENGASE, ENPP2, ENPP3, EPHX2, F2, F2R, FCGR1A, GAL3ST1, GALNT4, GCK, GGPS1, GGT7, GLUD2, GP1BA, GRM5, HES5, HHIP, HLA-DOA, HLA-DRB4, HRAS, HS3ST3A1, HS3ST5, IDH3B, JMJD7-PLA2G4B, JUN, LNPEP, LSM5, MAOB, MBOAT2, METTL6, MLH3, MNAT1, MNX1, MPI, MTHFD2, NAA80, NCAM2, NEIL2, NMNAT1, NPAS2, NT5C2, PATJ, PAX8, PDHB, PEMT, PIGP, PIK3R5, PLA2G15, PLCB2, POLR2G, PPCS, PSMD11, PTGFR, QDPR, RAD54L, RPE, RPE65, RPL35, SLC25A10, SLC27A5, SOAT1, SOS2, SRD5A3, SRM, SRPRA, ST6GALNAC4, STAT3, STX12, SULT1E1, SUV39H2, TAS2R60, TBPL2, TFDP1, TRIP6, TSC2, TUBA1A, UGT1A10, UNC5B, UQCR10, XDH, XRCC4, ZAP70
Column: bt-30-1-98-supple2.xlsx-KEGG_pathways-ACSS2

Genes (140): AASDHPPT, ABCG4, ACE2, ADCY6, ADCY8, AHCY, AKR1C4, ALAS2, ALDH1B1, ALDH3B1, ALPP, AP3B2, AZIN2, B3GALT5, B3GALT6, B3GNT2, B4GAT1, CA5B, CACNB1, CALD1, CALM1, CALM2, CASP8, CASP9, CD4, CD80, CD86, CDC7, CHUK, COL6A2, COX10, CPT1C, CSAD, CYP2E1, CYP3A5, DARS2, DLST, DOLPP1, DTX3, E2F1, ECHS1, EGR1, ELK1, ENPP3, EPN3, EXT2, F2R, FN1, FRS2, FZD1, GALK1, GALNT15, GART, GCK, GFPT2, GGT1, GLB1, GLUD2, GLYCTK, GP1BB, GPAM, GRM4, GRM5, HHIP, HLA-DOA, HLA-DOB, HLA-DRB5, HPSE, HRAS, IGF1, IMMP1L, JAM3, KIR2DL1, KLHL13, LRP5, LSM5, LSS, MAOA, MAOB, MAX, MEF2C, MPG, MPHOSPH6, MRE11, NAE1, NDUFA5, NEUROG3, NOG, NOTCH4, NT5C2, PAFAH1B1, PAPSS1, PCK2, PDHB, PDIA4, PDSS1, PER3, PIGW, PLA2G15, PLA2G6, PLCB1, PLCB2, PLXNB2, PMM2, POLD1, POLE4, POLR2G, POLR2H, PRKCA, PSMD12, PTGER2, PTGFR, RAF1, RPIA, RPL23, SFN, SGPP2, SLC27A4, SLC27A5, SORBS1, SOS2, SPHK1, SRM, ST6GALNAC3, STAT3, STAT4, STX2, TAF1L, TECR, TNF, TNFRSF13C, TNFSF10, TNFSF13, UGT1A8, ULK3, UQCR10, VARS2, XDH, XRCC3, ZAP70
Column: bt-30-1-98-supple2.xlsx-KEGG_pathways-GCK

Genes (151): ABAT, ABCD1, ACADS, ADCY8, ADCY9, ADI1, AFDN, AGXT2, AKR1C4, ALDH1B1, ALDH3B2, ALDH9A1, ALOX5, ALPG, APC2, ATP6V1G1, B3GNT2, BAAT, BECN1, BST1, BUD23, CA6, CACNB2, CALM1, CALM2, CASP8, CAT, CCDC6, CD80, CD86, CDC45, CDH3, CHPF, CHUK, COL6A3, COX8A, COXFA4, CXCL10, CYP2J2, CYP3A5, DLST, DYNLL2, E2F1, ECHS1, ELK1, ELK4, ENAH, ENPP1, ENPP3, EPO, ERCC4, EXT1, FGF9, GALNTL5, GCK, GFPT2, GGA1, GGT5, GLA, GLB1, GLUD2, GLYCTK, GPD1, GSTP1, H2BC26, HGF, HLA-DOA, HLA-DOB, HLA-DRB5, HMGCS2, HPD, HPSE2, IARS2, IDO2, IFNA5, INPP1, IQSEC1, ITGAL, KLRC3, KRT18, LIPG, LRP6, LTA, MALT1, MANBA, MAOA, MAPK8, ME3, MLH1, MTHFD2, MTREX, NCAM1, NDUFA5, NOTCH3, NOTCH4, NR3C2, OR11H4, PAK3, PANK3, PCK2, PER2, PGM2, PIAS3, PIGM, PIP4K2B, PLA2G2E, PLCB2, PLPP3, PMM1, POLE3, POLL, POLR2E, POLR2H, PPARGC1A, PPP3R2, PRKCB, PTCH2, PTGER1, PTPN11, RAD51B, RAF1, RARS1, REN, RPE, RPL3, RPN1, RPS6KA6, RYR1, SF3A1, SFN, SMUG1, SORBS1, SOS2, SQLE, ST3GAL6, ST6GALNAC6, STAT1, STAT3, SULT1A4, TAF2, TFG, TNF, TNFRSF13C, TYMS, TYR, UGT1A10, UGT1A7, UGT2B28, VAMP5, VWF, WAS
Column: bt-30-1-98-supple2.xlsx-KEGG_pathways-PGK2

Genes (145): ABCC12, ACADL, ACADS, ACADSB, ACP6, ADCY6, ADCY8, AHCY, ALAS2, ALDH1B1, ALDH3A2, ALDH9A1, ALG14, AMY2B, ANPEP, AOX1, B4GALNT1, B4GALT1, BIRC5, CA12, CA2, CACNB2, CACNB3, CALM1, CALM2, CASP7, CCL3L1, CD28, CD86, CHST1, CHUK, COXFA4, CPS1, CREB3L1, CS, CSNK1D, CYP3A4, CYP4A11, CYP7B1, DGKZ, DHFR, DIAPH1, DTX3L, DYNC1LI2, EBP, EGFR, ELK1, ELOVL5, ENPP1, ENPP3, EPHX1, FBP2, FTCD, FUT9, FZD4, GADD45B, GALC, GALE, GALK1, GALNT6, GAS1, GDF7, GGT1, GLB1, GLS2, GOSR2, GP1BB, GPD1L, GRHPR, GSTT2, HGF, HHEX, HLA-DOA, HLA-DOB, HNRNPA1L2, HSD3B2, IDI2, IFNA4, IFNA5, IGF1, IKBKG, IL9R, IPMK, IQSEC3, KLRD1, KNG1, LPCAT1, MAN2B1, MAOB, MTOR, MVK, NBN, NDST3, NDUFA5, NLGN3, NOTCH2, OR52W1, PARVA, PATL1, PDHA1, PIGN, PLA2G10, PLCB1, POLD2, POLE3, POLM, POLR2E, POLR2F, PPARGC1A, PPCDC, PPP3CC, PPP3R2, PRIM1, PRKCA, PRKCB, PSMD13, PTGER1, PTGER4, PTPN11, RAF1, RPL3L, SEPHS1, SLC11A1, SNAI2, SRP9, STAT1, STAT2, SULT1A3, TAB3, TAF4, TFG, TNF, TSC2, TXK, UBA6, UGT1A6, UGT1A7, UPB1, UQCR10, WAS, WASF2, XRCC1, XYLT1, YBX3, ZBTB16
Column: bt-30-1-98-supple2.xlsx-KEGG_pathways-PGK1

Genes (156): AASDH, ABAT, ABCA1, ACADSB, ADCY6, AGXT2, AKR1C4, ALDH1B1, ALDH1L1, ALDH2, ALDH3A2, AOC2, APC2, ARG1, B3GNT5, B4GALT1, BST1, CA4, CA7, CACNB3, CACNB4, CALCRL, CALM1, CAT, CCL3L1, CD28, CD33, CD80, CDH4, CDKN2A, CHSY3, CHUK, CLDN1, CMA1, COL5A2, COXFA4, CRY1, CS, CXCL1, CYP2J2, CYP3A4, CYP3A5, CYP4A11, CYP51A1, DBF4, DGKE, DNMT1, EGFR, EIF4B, ELOVL6, ENPP1, ERCC3, EXOSC4, F2R, FGB, FGF8, FN1, FZD1, FZD6, GAD1, GALE, GALNT5, GBA1, GGH, GGT1, GLB1, GLS2, GRK3, GSTP1, GSTT1, GUSB, HADHA, HES1, HGF, HLA-DOB, HLA-DRB3, HMGCS1, IFNA2, IFNA4, IGF1, IGF1R, IL2RG, INHBB, ITGAL, JUND, KLRC1, LAMA1, LPGAT1, MACROH2A1, MAFA, MAN1B1, MAOA, MAP2K4, NCOA4, NHEJ1, NOTCH1, NOTCH3, NPY, OR5AU1, PAPSS2, PDHA1, PDHA2, PDHB, PDPK1, PFKM, PIAS3, PIGS, PLA2G2A, PLA2G3, PLA2G6, PLCB1, PLCD1, POLE4, POLR1C, POLR2E, POLR2F, PPP2R2D, PPP3CC, PPP3R1, PPP3R2, PPT1, PRIM2, PRKCA, PRKCB, PRPS2, PSMB11, PTGER3, PTPN11, RAD52, RAF1, RFC1, RFK, RPL31, RPS6KA6, SF3B2, SFRP2, SGMS2, SLC12A2, SNAP29, SRP14, SSH2, ST3GAL2, STAT1, TAF7L, TLR9, TNFSF12, TRIM25, UBE2L6, UGT1A6, UGT1A8, UGT2B28, UQCR10, VAMP2, VARS2, WNT3A, XYLT1
Column: bt-30-1-98-supple2.xlsx-KEGG_pathways-PDHB

Genes (158): AANAT, ABAT, ACADL, ACADM, ACOT2, ACP3, ADCY7, ADCY9, AKR1B10, ALDH1B1, ALDH2, ALG3, ANAPC1, ARG2, ARHGEF6, B3GNT7, BAAT, BHLHE41, BIRC3, BIRC5, BTC, CACNG1, CALCRL, CALM1, CCL2, CCL3, CD80, CD86, CDK1, CHST11, COL6A1, COX7C, CTSA, CXCL1, DCTN6, DGKD, DHCR7, EIF4E, ELK1, ENPP6, ERCC6, FBP2, FGF7, FUT9, FXYD4, FZD4, GAD1, GADD45B, GALNT16, GBA1, GBGT1, GCH1, GGT1, GLUD2, GMDS, GMPS, GPAM, GRK2, GRK3, GSTT2, GSTZ1, H2AC1, HAO1, HGF, HLA-DRB3, HMGB1, HPD, HSD17B4, HSD3B1, HYAL3, IFNA2, IFNA5, IGF1, IL3, INHBC, ITGAM, JMJD7-PLA2G4B, KLRC2, KRAS, LARS1, LEF1, LIG4, MAFA, MAGI2, MALT1, MAOA, METTL6, MFSD8, MSH2, MTHFS, MVK, NDUFA5, NDUFS7, NEU4, NNT, NOTCH1, NOTCH2, NUDT19, PAK4, PCK1, PGM2, PIGF, PLA2G4A, PLAT, PLCB3, PMM2, PNPT1, POLD4, POLR1D, POLR2F, POLR2I, PPA2, PPP3CC, PPP3R1, PPP3R2, PRKAR2B, PRKCA, PRKCB, PRKX, PRPF19, PSMA1, PTCH2, PTGIR, RAD51D, RAF1, RARA, RARB, RDH8, RFXAP, RHOA, RIPK2, RPL4, RPS6KA6, RRAS2, SDS, SEC61B, SEPHS2, SFRP1, SHC1, SOCS1, ST6GALNAC5, STX7, TAF1, TAP2, TAS2R42, TNF, TNFRSF8, TNN, TUBB4A, TYK2, TYR, UGT1A7, UGT2B28, VAV1, VNN2, XYLT2, YARS2, ZIC2
Column: bt-30-1-98-supple2.xlsx-KEGG_pathways-PDHA1

Genes (159): ABCA6, ACADM, ACAT2, ADCY5, ADCY6, ADRB3, ADSS2, ALAD, ALDH2, ALDH3A1, ALS2, AOC2, AOX1, APOA2, ATP5MF, B3GAT1, B4GALT1, BAD, BHLHE40, C6, CA2, CACNB3, CACNB4, CALM1, CARD11, CCL5, CD28, CD80, CD86, CHST14, COMP, COMT, CREB3L4, CREBBP, CTNNB1, CTSG, CTSZ, CYP27B1, CYP2C18, CYP3A4, DGKH, DHRS3, DPM2, EGF, EHHADH, EIF4EBP1, ENPP1, EP300, ERCC5, EXOSC2, FCER1G, FEN1, FLAD1, FN1, FPGS, FUT7, FZD6, FZD7, GABARAPL1, GAD2, GADD45B, GALNTL6, GLS2, GLUD1, GNB4, GNS, GOT2, GP9, GSTT1, H2AC7, HERC1, HGD, IFNA4, IFNA5, IGF1, IL21R, ITGA11, ITGA4, ITGA9, KRAS, LALBA, LAMA1, LARS2, LEF1, LPCAT4, MAP2K4, MAP3K20, MBOAT2, MDH2, METTL2B, MMP2, MT-CYB, MTFMT, MYD88, NEU2, NGEF, NLGN1, OR2M2, PAK2, PALS1, PAX6, PDHA1, PDHA2, PFKFB4, PFKM, PGM2, PIAS3, PLA2G3, PLA2G5, PLCB4, PML, PMVK, POLE3, POLR2J, PPARGC1A, PPP1R14A, PPP3CC, PPP3R1, PRKCA, PRKCB, PSMD4, PTGER3, RARB, RFC3, RFC4, RFXAP, RPL5, RRM2B, SCP2, SEC63, SERPIND1, SHC1, SLC2A4, SLC33A1, SNRNP27, SPHK2, ST3GAL1, ST3GAL2, STAT1, STX6, SULT1A1, TACR3, TAF9B, TAP2, TAS1R2, TNF, TNFSF10, TP73, TRDMT1, TUBB4B, UGT1A5, UPP2, UXS1, VNN1, WARS1, WASF1, WNT9B, XRCC2, YOD1
Column: bt-30-1-98-supple2.xlsx-KEGG_pathways-PDHA2

Genes (162): AARS1, ACADM, ACAT1, ACAT2, ADCY6, ADRB2, ADSL, AKR1C3, AKR1D1, ALDH1B1, ALDH2, AMT, AOC2, AQP4, ATG12, ATP2A1, B3GAT1, B4GALT3, BAD, BIRC3, BUD23, CACNB4, CACNG8, CALM1, CCL11, CCL2, CCL3, CCL4, CCL5, CD28, CD36, CD38, CD86, CDKN1A, COXFA4, CPS1, CREBBP, CRYL1, CTBP2, CYP1A2, CYP2C18, DHCR24, DNMT3A, DNTT, EIF4G3, ELOVL2, ERBB2, FGF6, FMN2, FN1, FUT2, FUT6, FXYD2, FZD7, FZD8, GALNT13, GATM, GGT6, GLS, GSTP1, GSTZ1, GTF2A1L, GTF2H5, H2AC25, HEMK1, HES1, HNRNPA3, HPRT1, HYAL4, IFNA2, IFNA4, INHBA, ITGA9, ITGAM, JMJD7-PLA2G4B, JUP, LEF1, MAP3K5, MBL2, MBOAT1, MBOAT7, MDH1, MDM2, METTL6, MGAT5, MIOX, MSH6, MT-CO2, MTOR, NAGPA, NDST1, NDUFS7, NEU1, NEU2, NR1D1, OR2M7, PANK1, PDHA2, PEX16, PFKL, PFKM, PIGQ, PLA2G12B, PLA2G2E, PLA2G3, PLA2G4B, PLA2G4E, PLCB3, PLOD2, PMM1, POLD4, POLE3, POLR3D, POMP, PPP3R1, PPP3R2, PRKAG2, PRKCA, PTGIR, RAD51, RCHY1, RFC2, RFC5, RFX5, RICTOR, ROCK1, RPL32, SEMA4C, SH2D1B, SH2D2A, SIPA1, SKIC2, SLC2A1, SLC2A2, SLK, SMS, SPDYA, SPR, SRPRB, ST3GAL5, STMN1, STX1A, SULT2B1, TAP1, TAS1R1, TJP2, TJP3, TNFSF10, TUBA1A, TUBB3, TYR, UGDH, UGT1A5, UGT1A6, VANGL1, VARS1, VWF, WARS1, WNT9A, XDH, XIAP, YOD1
Column: bt-30-1-98-supple2.xlsx-KEGG_pathways-PGM2

Genes (167): ABCA5, ABL1, ACAT2, ACOX2, ACTN4, ADH1B, ADRB3, AGT, ALDH1B1, ALDH2, ALDH3A1, ALOX15, ALPL, AMDHD2, ASL, ATP5PO, BAD, BCAT1, BHLHA15, BIRC3, BLM, C5, CA3, CACNG1, CALM1, CCL2, CCND1, CCS, CD28, CD34, CD8A, CDA, CDO1, CHAT, CHSY1, CPOX, CREB3L1, CRY2, CTBP1, CYP2C18, CYP3A4, CYP4A11, DNMT3B, ELK1, EPN2, EPX, ETV7, F3, FADS1, FADS2, FARSA, FBP1, FCER1G, FDPS, FGF5, FUCA1, FUT1, FUT5, GCNT3, GGT6, GK, GLCE, GLUD1, GRK3, GSTT2, H2AC8, HAL, HAO2, HLA-G, HSD17B10, HSD17B7, HSPG2, HYAL1, IDO1, IFNA1, IFNA2, IFNA5, IFNG, IGF1, IGF2R, INS, ITGA4, ITGAL, JMJD7-PLA2G4B, KDELR3, KLRD1, LDHC, LEF1, LRP2, LSM6, MAP2K2, MAP2K4, MBD4, MDH1, MGAM, MIOX, MSH3, MT-CYB, MTHFD2L, MTMR6, MTMR7, MTOR, MYH13, NOD1, NOTCH1, NT5M, OR2T33, OXTR, PAK4, PANK4, PDHA2, PFKL, PGD, PIGH, PIKFYVE, PLA2G3, PLA2G4B, PLA2G6, PLCB4, PLOD1, PLPP3, PML, POLD4, POLR1D, POLR2I, PPP3CC, PPP3R1, PPP3R2, PRKCA, PRKCG, PRKX, PSMD6, PTGIS, PTK2, RAF1, RHOA, ROCK1, RPA1, RPN2, RPS10, RPS6KA5, RRAS2, RYR2, SDS, SEMA4A, SLC2A1, SOCS5, SRP19, ST3GAL1, ST3GAL2, STON1, STX11, SUOX, TALDO1, THBS4, TNF, TNFSF8, TPI1, TRPM5, TSHR, TYMP, TYMS, UGDH, XIAP, XRCC5, XRN2, ZMAT3
Column: bt-30-1-98-supple2.xlsx-KEGG_pathways-TPI1

Genes (169): ABCB8, ACAT1, ACAT2, ADAM17, ADCY7, ADH1C, ADO, ADRB2, AGTR1, ALDH7A1, ALOX12B, AOC3, APOA1, ARSG, ASIC2, ATG12, ATP6V0A1, B4GALT2, BCAT2, BLVRA, BPNT1, BRAF, CA4, CALM1, CAT, CCL4, CD274, CD36, CD8B, CEBPA, CHPT1, CHST11, CKMT1A, COMP, COMT, CREBBP, CSNK1E, CSNK1G1, CTTN, CYP2D6, CYP7A1, DGAT2, DHFR, EIF2AK3, EME1, ERBB2, ERCC2, EXOSC5, F5, FADS2, FAR2, FCER1G, FCGR1A, FH, FUCA2, FUT4, FZD1, FZD9, GALNT10, GLS, GNPDA2, GRK2, GSTO1, GSTT1, GUSB, GYS1, HAGH, HARS1, HERC2, HEXB, HIBCH, HK2, HNF1B, HNMT, HS3ST3B1, HSD3B7, HYAL2, ICAM1, ICOS, IFNA1, IFNA4, IFNG, IGF1, IGF1R, IGFBP3, IL1B, IL23A, INPP5A, JUP, KLRC1, LCMT2, LDHC, LPCAT1, MAP2K2, MAP3K20, MAP3K5, MAPK9, MCEE, MGAM, MMP2, MS4A2, MSMO1, MT-CO1, MTMR6, MTOR, MYD88, MYL7, NADSYN1, NEU1, NRG1, NUMB, OGG1, OR4F5, PDGFD, PDSS2, PGF, PGP, PIGO, PIWIL3, PLA2G10, PLA2G2F, PLA2G4E, PLA2G6, PLCB4, PLXNC1, POLA1, POLD4, POLR2J, POLR3K, PPP3R1, PPP3R2, PRKCB, PSMD7, PTPN6, PTS, RAB11A, RAD50, RHOA, RIPK1, RPL34, RPS6KA6, RYR2, SCNN1G, SLC38A3, SMC1B, SOCS2, SPHK1, SRP54, ST3GAL1, STAMBP, STT3A, STX16, TBP, TKT, TMLHE, TNF, TNFSF13, TNFSF9, TNN, TPI1, TSHB, TXNRD1, UGDH, UGT2A1, UPB1, USP39, VASP, VEGFA, XIAP
Column: bt-30-1-98-supple2.xlsx-KEGG_pathways-ACSS1

Genes (172): ABAT, ABCA10, ACADVL, ACAT2, ACE, ACER2, ACOX3, ACTN1, ADCY5, ADCY7, ADH1B, ADH4, ADIPOR2, ADRB1, AGA, AGPS, AKR1C3, AKT1, ALDH2, ALPI, ANAPC1, AOC3, ARAF, ARHGEF7, ASL, ATG4B, ATP1A1, ATP6V0A1, ATP6V1G2, B4GALT4, BAD, BRAF, CACNG8, CCL3, CCL5, CD28, CDK1, CHPF2, CHST13, CLCA4, COX8C, CREB3, CREBBP, CRHR1, CTF1, CXADR, CYP11A1, CYP27A1, CYP4F2, CYP7A1, DDC, DDX42, DGKZ, DPYS, DYNLL1, EHMT2, ELOC, EPB41L3, ETV6, FADS2, FBP1, FCER1A, FCGR2C, FDFT1, FN1, FUT3, FXYD2, FZD4, GADD45G, GK2, GLS2, GMDS, GNMT, GP5, GSTA5, GTF2A1, GUSB, GYS2, H2AC21, HADHA, HEXB, HK1, HK2, HLA-C, HNF4G, HRH4, HS2ST1, IARS1, ICA1, IFNA1, IFNA2, IGF1R, IL4I1, IMPDH1, INPP5B, ITGA3, JMJD7-PLA2G4B, LBP, LEF1, LMNA, MAP2K2, MAP3K1, MAPK10, MAPK9, MGAT3, MLH1, MS4A2, MTHFD1L, NAGA, NKX3-1, NME6, NUDT12, OXCT1, P2RX4, P4HA2, PAH, PAK2, PAPSS1, PDCD1LG2, PDE1A, PHPT1, PIGG, PLA2G2E, PLCB4, PML, PMS2, PMVK, POLE3, POLR2J, POLR3GL, POLR3K, PPP3CC, PPP3R2, PRDX5, PRPF19, PSEN2, PSMA5, PTDSS1, PTK2, PTPN6, RFC4, ROCK1, RPA1, RPA3, RPS11, RRM2B, SARS2, SCNN1B, SDHD, SEC61G, SERPINA1, SHMT1, SKIC3, SOCS3, SOD1, SPAM1, ST6GALNAC1, TAP1, TBKBP1, TCF7L1, THBS4, TNFSF13B, TOMM40L, UGT2A1, UGT2B28, ULK1, UNG, VAMP1, VAV1, WNT2B, WNT3A, XRCC6
Column: bt-30-1-98-supple2.xlsx-KEGG_pathways-FBP1

Genes (167): ABCD4, ABLIM3, ACAA2, ACAT1, ACAT2, ACHE, ACOX3, ACY3, ADGRB1, ADH5, ADRA2C, ADSS2, AGTR2, AIM2, AKR1C3, AKT2, ALDH6A1, ALDH9A1, AMACR, ANAPC1, ANAPC10, APC2, ARPC4, ATM, ATP2A3, ATP6V0B, ATP6V1G2, BLVRB, BRAF, BUD23, CACNA1A, CACNG6, CACNG8, CCL27, CCL4, CETN2, CHST15, CHST4, CLOCK, COASY, CTSW, CYP2C18, DAD1, DCTN2, DHDDS, DVL3, EHHADH, EIF4EBP1, ELOB, FADD, FCGR1A, FGF3, FMO4, FUT2, FZD8, GALNT9, GLA, GLUD1, GLUL, GOT1, GRIN1, GRM1, GSTZ1, GTF2B, H3C14, HADH, HGSNAT, HK1, HK2, HLA-B, HLA-C, HLA-DMB, HMGCL, HS6ST2, HSPA5, ICOS, IFNA1, IFNG, IGF1R, IKBKB, IL4I1, IMPDH2, INPP4A, INPP5A, INPP5D, INS, IRAG1, ITGA2B, ITGA4, ITGA9, JUP, KDELR2, LMNA, LSM6, MAN2C1, MAP2K1, MAP3K3, MAPK10, MECOM, MGST2, MT-CO3, MTHFD1, MTHFD1L, MTMR1, MTOR, MYH13, MYH14, MYL7, NCBP1, NKX6-1, NOD1, NT5C1B, OGDH, OR52K1, PAPSS2, PECR, PFKFB3, PIGZ, PIWIL2, PLA2G6, PLAUR, POLD3, POLR1B, POLR1D, PPP3CC, PRKAA2, PRKAG2, PRKCA, PRKCD, PRKCG, PRKDC, PSEN1, PSMD8, RAC2, RAD51, RARS2, RFC4, RHEB, RIPK1, ROCK1, RPS12, RPS6KA6, SC5D, SCNN1A, SHC4, SHMT1, SLC27A1, SMS, SNAI1, SPDYC, ST8SIA1, STAM, STIP1, SULT1A2, TACR3, TAF4, TGFA, TKTL2, TNF, TNFSF14, TUBB2A, UGCG, UGT1A9, UXS1, VAMP3, VEGFC, WNT11
Column: bt-30-1-98-supple2.xlsx-KEGG_pathways-ADH1B

Genes (166): ABCA3, ACAA2, ACAT1, ACP1, ACSL6, ACSS1, ADH1C, ADRB1, ALDH1A3, ALDH2, ALDH3A2, ALDH7A1, AQP3, ATP1A3, ATP1B2, ATP2A2, ATP5PO, ATP6V0B, ATR, B3GALNT1, B3GALT4, B3GAT3, B4GALT7, BAD, BDH1, BMAL1, BNIP1, BRAF, CA8, CACNG6, CARD6, CD14, CES2, CHST12, CKB, CLTCL1, COL4A6, COX5B, CRH, CX3CR1, CYP2C18, CYP7A1, DAPP1, DCLRE1C, DCXR, DEGS2, DGAT2, DGKE, DIAPH1, DPYD, ERBB2, EXOSC3, F7, FCER1A, FCSK, FGF4, FUT1, FZD6, FZD9, GALNS, GALNT7, GCAT, GNPNAT1, GP9, GPAA1, GPT, GRIN2A, GSTP1, GTF2A2, H2AC19, HAO2, HHIP, HK3, HLA-B, HLA-C, HLA-DMB, HNF1A, HSD11B2, ID1, IGF1R, IKBKB, IL15RA, IL21R, IL4I1, IMMP2L, INPP5D, INPPL1, ITGA3, ITGA9, ITGAL, ITPR3, JMJD7-PLA2G4B, KIR2DL2, KMT5A, LAP3, LDHB, LGMN, LIG1, LIPA, MAN2B2, MAP2K1, MAP2K2, MAP3K4, MAP3K8, MGAT2, MTHFD1, MVD, NARS1, NCF4, NLN, NRF1, NT5C3A, OR52I1, P2RX5, PAFAH1B3, PAK4, PCNA, PDGFRB, PDPK1, PGD, PGF, PHYH, PIP5K1A, PLA2G10, PLA2G2C, PLA2G2E, PLA2G3, PLCB3, PNPT1, POLD3, POLR2K, PPP3R1, PPP3R2, PRDX6, PRF1, PRKAA1, PRKCD, PRPS2, PSMA4, PTCRA, PTGES2, PTK2, PTPRN2, RAC3, RFC5, RNASEH2B, RPL36AL, RRAS2, RYR2, SCD, SCD5, SDHB, SF3B1, SIKE1, SPRY4, ST3GAL3, TLR6, TP73, TRMT11, UBE2S, UGT1A5, UNG, VEGFB, WASL, WNT10B, WNT9B
Column: bt-30-1-98-supple2.xlsx-KEGG_pathways-HK2

Genes (161): ABCB11, ABL1, ACADM, ACP2, ADH1A, ADH1B, ADH4, ADSL, AFMID, AGK, ALG12, ALOX15B, AMPH, ANAPC1, ANAPC7, ARSA, ATP2A2, ATP6V1G3, B4GAT1, BRAF, C9, CA14, CACNA1B, CACNG6, CACNG7, CCL13, CCL5, CEL, CHST7, COMP, COX4I1, CREB3, CREB3L1, CYP8B1, DCTN2, DDO, DGKZ, DVL2, ENOPH1, ENPEP, EXOSC1, FGD3, FGF1, FOXA3, FUT8, FZD7, GABARAPL2, GALT, GCNT4, GFPT1, GRM1, GSTZ1, HADH, HADHA, HEXA, HGS, HIF1A, HK1, HLA-B, HLA-C, HLA-DMA, HLA-DMB, HMGCR, HS3ST1, HSPA1A, ID2, IDH3A, IDUA, IFNA1, IFNA17, IGF1, IGF1R, IHH, IKBKB, IL15, IL22, IL7R, ILK, INPP5B, ITGA11, KCNJ1, KIR2DL3, KITLG, LARS2, LDHB, LDHC, LGMN, LY96, MAGOH, MAP2K1, MAP2K2, MAP2K4, MAP3K4, MAP3K7, MAPK11, MARS2, METTL2B, MGST1, MMP9, MT-CO2, MTR, MYD88, MYH1, NANS, NEIL1, NEU3, NMRK1, NOS3, NRCAM, OR51D1, PANK2, PDPK1, PFKFB2, PGF, PHGDH, PIGU, PIM2, PIWIL1, PLA2G10, PLA2G2D, PLA2G2E, PLA2G6, PLAU, PLCB4, POLR2J2, POLR2K, POMC, PPP3CC, PRKCE, PSMA3, PSME3, PTK2, RAC2, RAD50, RBKS, RFC5, ROBO1, RPA1, RPA2, RPEL1, RPS13, RXRB, SCD, SEC61A2, SERPINB5, SLC4A4, SMC1B, SNW1, ST8SIA5, STX3, SULT1E1, SYNJ2, TACR1, TAF11, TAT, UBE2O, UCKL1, UGT1A9, UROS, VAV2, WASF2
Column: bt-30-1-98-supple2.xlsx-KEGG_pathways-ADH1C

Genes (168): ABCD3, ABL1, ACP5, ACSL6, ACSM1, ADA, ADCY3, ADCY5, ADH5, ADRA2A, ADRB3, AKT1, ALDH3B1, ALDH7A1, ALDOA, ALOX15, APH1A, ARPC5, ATIC, ATP1A2, ATP1B3, ATP2A2, ATP6AP1, B3GALT6, BCAT1, BCO1, BHMT, BRCA2, CACNG7, CASP1, CCL11, CCL4, CDC40, CHP2, CHST6, COL4A1, CPA3, CREB3L1, CREBBP, CTSG, CTSS, CTTN, CXCL8, CXCR2, CYP2S1, CYP39A1, DDC, DGKD, DHDH, DHODH, DMGDH, DOCK2, ECHS1, EDC4, EIF4EBP1, ETNK1, F10, FADD, FARSB, FGF2, FZD1, G6PC2, GALNT11, GBA3, GCNT2, GLUD1, GPT2, GRB2, GRIN2B, HACD1, HADHB, HCCS, HEXA, HEXB, HLA-B, HLA-DMA, HLA-F, HNF4A, HS3ST3B1, HSD11B1, HYI, IBSP, ICOSLG, IDI1, IFNG, IKBKB, IL9, INS, ITGA2B, ITGA4, ITGAM, ITPR3, JAK1, JMJD7-PLA2G4B, LDHD, LY96, MAP2K1, MAP2K2, MAP3K8, MAPK9, MCEE, MDM2, MGST3, MIF, MLH1, MT-ATP6, MT-CO1, MTMR1, MYH14, NCF2, NDUFS7, NME6, NOS2, NRAS, NT5C1A, OGDH, OR2J2, OXA1L, PCNA, PDPK1, PGAP1, PGF, PIK3C3, PIP4K2B, PLA2G10, PLA2G2A, PLA2G3, PLA2G4B, POLE2, POLR2L, PPP3CC, PSMA2, PTPN6, RAC2, RAD23B, RBL2, RIPK1, RPA1, RPA3, RPL35A, RPRM, RPS6KB1, RXRB, RXRG, RYR2, SCLY, SDHC, SENP2, SETMAR, SLIT2, SMO, SPHK1, TAF12, TAS2R5, TGFA, TKFC, TM7SF2, TUSC3, UBE2M, UCP1, UGDH, UGT2B11, UPB1, UST, VAMP2, VPS37C, WNT9A, WNT9B
Column: bt-30-1-98-supple2.xlsx-KEGG_pathways-HK1

Genes (163): AARS2, ABCA2, ACAA1, ACO2, ADCY4, ADH1C, ADH7, ADRA2B, AGPAT3, AGPS, AHCYL1, AKT1, AKT2, ALDH3B2, ALDH7A1, ALDH9A1, ALDOC, ANAPC11, ANAPC5, ANAPC7, AP4S1, ATP1A4, ATP2A3, ATP6AP1, B3GNT3, BAD, BAX, BCAT2, BRAF, CA9, CACNG7, CACNG8, CCL13, CCL8, CCND1, CD34, CD36, CD40LG, CFLAR, CGA, CH25H, CHP2, CHST13, CLDN20, CNOT3, COL4A2, CREB3, CXCL8, CYB5R3, DBI, DDO, DGKE, EXOC7, F9, FCGR1A, FGF21, FZD3, FZD4, FZD8, GCNT1, GLA, GLS, GOT2, GRID2, GRM1, GSTA3, GSTO1, GUSB, H3Y1, HADHA, HADHB, HAGHL, HEXA, HK2, HLA-A, HLA-C, HLA-DMB, HLA-E, HMGCL, HS3ST2, HSD17B2, IDH2, IFNA21, INPP4A, INS, IRAK4, ITGA3, ITGA4, JMJD7-PLA2G4B, KAT2A, LEF1, MAN1C1, MAP2K1, MAP3K8, MAPK10, MAPK9, MAS1, MSH6, MT-CYB, MTHFR, MTMR2, MVB12B, MYH15, MYL12A, NAA80, NDUFS7, NKX2-2, NOS1, NSDHL, OGDH, OR8I2, PAFAH2, PARP4, PARVG, PDPK1, PFKFB1, PIGT, PIP5K1B, PLA2G12A, PLA2G4A, PLA2G4B, PLCD3, POLD3, POLR1D, POLR3H, PPM1D, PPP3R1, PRKCG, PSMF1, PTK2, PTPRJ, QPRT, RAC3, RB1, RBX1, RDH10, ROBO2, RPA2, RPA4, RPL37A, RPS6KB2, RPTOR, RXRA, SEC11A, SF3B3, SGPL1, SGSH, SHC4, SHMT2, SOD1, SPIRE2, STX10, TAF5L, TGFA, TPH1, TPMT, TUBA1B, UBE2Q2, UCHL1, UGT2A1, UGT2B11, WNT10A, WNT9A
Column: bt-30-1-98-supple2.xlsx-KEGG_pathways-HK3

Genes (151): ABCC2, ABL1, ACOX1, ACSS1, ADAM17, ADH1A, ADH4, ADSS1, AKR1B10, AKT1, AKT2, ALDH3A2, ALDH9A1, ALDOB, ANAPC5, AOC3, ARPC4, ATG5, ATP1B1, ATP1B2, AWAT2, B3GALT5, BAD, BAX, BID, BRAF, CA1, CACNA1A, CACNG6, CARD8, CCL7, CD19, CD276, CD40, CDK1, CDO1, CFTR, CHAD, COX8C, CPEB1, CREB1, CREBBP, CSGALNACT2, CUL1, CXCR1, CYP26A1, CYP3A43, CYP4A22, DBH, DBT, DDB2, DGKD, DPM2, DVL1, ERBB2, FLCN, GALNT8, GANC, GFPT1, GGT7, GNAT3, GOT2, GRIN2C, GSTM1, GSTP1, GUSB, H4C9, HADHA, HEXB, HLA-A, HLA-B, HLA-DMA, HLA-DPA1, HLA-G, HS6ST1, HSD17B3, IDH1, IFNA6, IFNG, IL12B, IL17RB, IL1B, IL4I1, ITGA2B, ITGA5, ITGB2, LAMP2, LEF1, MAP2K1, MAP3K1, MAP3K7, MAPK10, MAPK9, MME, MT-ATP8, MT-CYB, MYL6B, MYL7, NAMPT, NAT1, NEU3, NR1H3, NRAS, ONECUT1, OR2D2, P2RX1, PARP3, PECAM1, PIGK, PIKFYVE, PIP4K2B, PLA2G2A, PLA2G2E, PLA2G2F, PLA2G6, PLXNA1, PNPT1, POLR1E, POLR2L, PPARG, PRKACA, PRKCG, PRKCQ, PTGS2, RBL1, RIPK1, RNASEH1, ROCK1, RPA3, RPA4, RPS15, RXRG, SHMT2, SOAT2, SOD1, SPCS1, SPDYC, SRR, SRSF9, TACR2, TAF13, TFPI, TGFB1, TPM2, TREH, UGP2, UGT2B10, VAMP7, WASL, WNT4, YARS1
Column: bt-30-1-98-supple2.xlsx-KEGG_pathways-ADH4

Genes (155): ABCC11, ABL1, ABO, ACIN1, ACO1, ACOT1, ACSL6, ACY3, ADH5, ADH6, ADH7, AGPAT4, AICDA, AKT1, AKT2, AKT3, ALDH3A2, AMY1A, APIP, ARPC1B, ARPC5, ARRB2, ATP1B3, ATP5PD, ATP6AP1, ATP6V1F, AVPR2, B3GAT2, BACE2, BAD, BBOX1, BID, CCL11, CCL3L3, CCL7, CD14, CD40, CES5A, CRB3, CREBBP, CSNK1G3, CXCL8, CYP21A2, DDC, DPM1, DPYS, ECHS1, F8, FBXO43, FCER2, FCGR3B, FCSK, FPGT, FTMT, FZD6, GALNT14, GGT5, GLS, GLUL, GNG13, GP5, GPR35, GPX7, GSTA5, GTF2IRD1, GZMB, H6PD, HADHA, HLA-DMB, HS3ST3A1, ICOS, ICOSLG, ID4, IL12B, IL2, IMPA1, INPPL1, INS, ITGA3, ITGA7, JAK3, JMJD7-PLA2G4B, KIT, LCT, LDHB, LMNA, MAP2K1, MAPK10, MAPK11, MAPK3, MAPK9, MDM2, MDM4, MMP2, MT-CO3, MT-CYB, MYC, MYH1, NAGLU, NARS2, NEDD4L, NEUROD1, NME1-NME2, NOS2, NRAS, NRG3, NT5C, OR2D3, PARP2, PCCB, PCYT1A, PDGFD, PDGFRB, PIGY, PLA2G10, PLA2G2E, PLA2G2F, PLA2G4A, PLA2G4E, PLA2G5, PLA2G6, POLD3, POLR2J3, POLR2K, POLR3H, PPP1R12A, PPP3R1, PRKACB, PSAT1, PSME4, PTK2, RAC3, RAD51C, RB1, RFNG, RNASEH2C, RPA3, RPL37, RUFY1, RXRB, SEC11C, SHC4, SMPD4, SNAP47, SOD2, TG, TP53, UBE4A, UGT2B11, UGT2B7, ULK1, VAV1, WNT2B, XRN1, XYLB
Column: bt-30-1-98-supple2.xlsx-KEGG_pathways-PGAM2

Genes (156): AASS, ABCC6, ACLY, ACOT7, ACYP2, ADH6, ADRB2, AFMID, AKR1B1, AKT2, AKT3, ALDH6A1, ALDH9A1, AMT, AMY1B, ARPC3, ARPC5, ATP1A4, ATP5PO, B3GNT6, B4GALT3, BAX, BHMT, BRCA1, BTK, CACNA1A, CACNG7, CADM3, CASP3, CCL8, CCR9, CD14, CD40LG, CDC14B, CGA, CLDN20, COL4A4, COX5B, CREB3, CSGALNACT1, CYP2A13, CYP2C9, DGKH, DPYD, EDNRA, ERO1A, ETS1, F11R, FCGR2A, FLT3, FZD7, FZD9, GAD1, GALK2, GANAB, GOT1, GRB2, GRIN2D, GSTA4, GSTO1, GYPA, HEMK1, HEXA, HIBCH, HIF1A, HK3, HLA-A, HLA-DMA, HLA-DPB1, HSD17B1, IFNA7, IL1B, IMPA2, INS, IRAK4, JAK2, KHK, KLKB1, LAPTM5, LEF1, MAP2K1, MAP2K2, MAPK10, MAPK14, MAPK9, MAT2B, MCM4, ME1, MEFV, METTL2B, MGST2, MMP1, MPV17L, MRE11, MYL7, NANP, NCF4, NDST2, NDUFA2, NFAT5, NMNAT3, NOS3, OR4K13, P4HA1, PARN, PDE11A, PDGFRB, PIGL, PIK3R4, PLA2G10, PLA2G12B, PLA2G1B, PLA2G5, PLXNA2, POLA2, POLB, POLD3, POLR1A, PRKACG, PRKCG, PSME3, PTPRF, PTPRN, RAB5A, RAC2, RB1, RBPJ, RET, ROCK1, RPA2, RPEL1, RPL38, RPS6KA2, RXRA, RXRG, SEC22B, SGMS1, SHH, SMAD3, SMAP2, SMC1A, SPCS2, TAF9, TAS2R3, THRB, TPM1, TUBB4A, TXNL4A, UGT1A9, UGT2B10, UGT2B4, VASP, VAV1, VAV2, VTN, WNT11
Column: bt-30-1-98-supple2.xlsx-KEGG_pathways-ADH5

Genes (154): ABCC3, ACER3, ACOX1, ACSL6, ADH1A, ADH1B, ADRB1, AKR1B1, AKT1, AKT2, AKT3, ALG1, AMY1C, AOC1, AP1S3, APEX1, ARRB1, ATG7, ATP1B1, ATP1B2, ATP2A2, ATP6V0A4, AWAT2, AXIN1, B4GALT2, BID, BLNK, BRAF, BRCA2, C1D, C1GALT1, C8A, CCL7, CD14, CD22, CHP2, CHST3, COX4I1, CR2, CREB3L3, CXCL8, CYB5R1, CYP19A1, CYP1A1, DMD, DTX1, ECHS1, EDN1, EHHADH, ERBB2, ERBB4, ETS2, FBP1, FCGR3B, FLT1, FOXA2, FZD8, G6PC1, GAD1, GAD2, GLDC, GNA12, GPX6, GRIN1, HAL, HK1, HLA-A, HLA-DMA, HLA-DPA1, HLA-G, HMGCL, IARS2, IDS, IFNA17, IFNA8, IKBKB, IL13, IL1A, INPP5D, ISG15, ITGA2B, ITGA4, ITGA5, ITGB1, JMJD7-PLA2G4B, LCMT2, LDHAL6B, MAP2K2, MAP2K3, MAP3K14, MAPK11, MAPK12, MAPK3, MAPK9, MAT1A, MDH2, MDM2, ME1, MGST1, MLYCD, MMAB, MMP1, MT-CO2, NCF2, NDST4, NDUFA3, NOS2, NRAS, OR4K2, PCNA, PIGV, PIP5K1A, PLA2G12B, PLA2G2A, PLA2G4B, PLA2G6, PLXNB3, PNLIPRP2, PNP, POLD3, POLE2, POLR2K, POLR3C, PRICKLE1, PRKCG, PRPS1L1, PSMB10, PTK2, RASSF1, REC8, RPA2, RPL14, RPS6KA3, RXRB, SEC62, SH2B1, SHC4, SMC1A, SPI1, TAF10, TAS2R9, TCERG1, THBS4, THPO, THRA, TIAM1, UGT2A3, UPRT, VAMP4, VAV2, VCAM1, WASF1, WNT1, WNT10B
Column: bt-30-1-98-supple2.xlsx-KEGG_pathways-PGAM1

Paper: PMC8724844 (part 3 of 138)
